Paper: PMC5189923
Source: Rummagene, which extracts columns of genes from supplementary tables. Genes are given as human symbols even where the study used another organism, and not in the table's order.

Column: v1.xml-Table_4-Gene
Genes (20): MYBPC3, MYLK2, TNNT2, ACTC1, TNNC1, MYH6, MYOZ2, LMNA, TRIM63, PLN, MYH7, CAV3, TCAP, JPH2, MYL2, TPM1, TNNI3, MYL3, CASQ2, TTN

Column: v1.xml-Table_5-Gene
Genes (8): DMPK, GAA, FXN, GLA, LAMP2, PTPN11, SOS1, PRKAG2

Column: v1.xml-Table_6-Gene
Genes (28): EMD, VCL, DMD, ACTN2, RBM20, TNNT2, CRYAB, TPM1, TNNI3, PLN, DES, ABCC9, ACTC1, BAG3, SCN5A, MYH7, TNNC1, SGCD, SGCB, SGCA, TNNI3K, LMNA, TTN, ANKRD1, CSRP3, KCNQ1, TCAP, LDB3

Column: v1.xml-TABLE_7-Gene
Genes (6): DSG2, PKP2, TMEM43, JUP, LMNA, DSC2
